Gene lists read by software from the paper's tables and supplementary files (Rummagene). Names were converted to human gene symbols, whatever the organism studied; row order is not kept.

Genes (5): A4GALT POMT2 UGCG COLGALT1 XXYLT1
Column: 40001_2025_Article_2604.nxml-Table_1-Data_set

Paper: PMC12046919
